Paper: PMC13700262
Gene lists read by software from the paper's tables and supplementary files (Rummagene). Names were converted to human gene symbols, whatever the organism studied; row order is not kept.

Column: v1.xml-Table_2-Protein
Genes (20): ANXA10 CCN1 CES2 CTRC DTX3 ENAH FLT3LG GPA33 HEPH IGSF3 KYAT1 LRRN1 NCS1 PCDH12 POF1B PRELP PTPRB RET ROBO2 TNFRSF10B
